Paper: PMC9242994
Source: Rummagene, which extracts columns of genes from supplementary tables. Genes are given as human symbols even where the study used another organism, and not in the table's order.

Column: 41467_2022_31327_MOESM7_ESM.xlsx-circPeptide-gene_name
Caption: vs. circRNAs. Abbreviations of different tissues and cell lines are listed in Supplementary Data **4**  Supplementary Data 4
Genes (635): UPF1, ACTB, TLK1, ERMP1, SLIT2, TPM2, FDPS, FAM168B, YES1, PDPK1, DEPDC5, NUP107, DDX21, RAB8B, ATL3, SF3A3, SYNCRIP, URB2, SRPRB, ILF2, BIRC6, MTCL2, COPG1, ARMCX2, EIF4A1, USP22, WNK1, DFFA, CAPRIN1, CAT, SETD3, MYO10, TPD52L2, LLGL1, ASAP2, TMEM260, EIF4A3, ENO2, DCTN2, BTF3, CCT2, GTF2I, EFHC1, TAOK1, BAHD1, DDX17, RARS1, JMJD1C, SAMM50, PICALM, PRKCSH, FTL, RPS21, FANCD2, EXOC5, RRP15, LMNA, STX6, SF3B3, TP53BP1, PHIP, EPB41L5, MBD1, RPS20, AVEN, VIM, RBM33, POLA2, HIP1, MTHFD1, CPSF3, FBXO10, ASS1, KPNA6, PSAP, CTSD, MCTP1, COL6A3, MTCH2, GLRX3, ANP32B, PSMD11, UQCRH, SMARCA5, PARP1, AP2B1, LRIG3, KRT75, CEPT1, IDI1, XPO7, MTHFD2, TCP1, TBC1D1, JAG1, UBA52, DIS3, CKAP5, RHOBTB2, ARHGAP21, GNPNAT1, NRP1, ACTN1, KRT6A, SPTAN1, HMGCS1, RPL4, CCT3, MRPS35, PKM, ZFAND3, ATF7IP, SNRNP200, ZC3HAV1L, IPO5, PABPC1, FBXO11, UTP4, WDR5, TPI1, TUBB4B, DENND5A, NPEPPS, EHD2, RC3H1, CPS1, MYO18A, COL3A1, SARS2, HNRNPA2B1, RACK1, LRPPRC, FBN2, AASS, PTPN11, PRRC2C, CALR, OGA, POLR1A, ANXA6, RPL5, EML4, AKT1S1, GOT2, EIF5A, ENO3, ME1, UBE2I, DNAAF9, RPL27A, PRRC2B, GFM1, MACROH2A2, ADGRL1, TUSC3, SEC24A, TPX2, CNOT6L, IMPDH2, DKC1, ANKIB1, CD320, MTDH, FERMT2, RPS2, SOS2, TUBA1B, PRPF8, NSUN2, SGPL1, PITRM1, IQGAP1, NPHP4, WDR1, WDR43, CALM2, RPS15A, PEX19, USP37, PSMC3, GRHPR, MDH2, NOP2, DCTPP1, MYL6, RAD51B, SFMBT2, HYOU1, CAD, CAPNS1, KPNA4, KRT8, CUL1, MCM7, ITGAL, CHD2, TXN, PCNX3, MYH9, ATOX1, BMS1, ZGRF1, YWHAZ, KDM4B, UBR3, PRMT3, CASK, SNW1, CSE1L, SLC25A6, FTO, LRP6, HUWE1, HIBCH, CRMP1, ANXA2, PPA1, ACTR2, ATG4B, COL6A2, ATP5F1A, VAC14, GCN1, MYH10, ELP1, MCM10, CS, DNM1L, ACAD9, TRMT1L, AKR1C3, KRT7, EHHADH, DBT, AP3D1, DYNC1H1, RPL10, UGGT1, ALDH1A1, PREX1, PAFAH1B2, PTK2, RPLP0, PPP1R12B, HSPA8, DHPS, ACAA1, EPS15, GART, MYH14, TMEM231, SSR1, ACTN2, PSMG3, BRF1, FLNB, GAPVD1, ARF4, PNPO, PRKDC, SPTBN1, MCM4, ALDH7A1, TF, F12, XRCC5, MDH1, CACNA2D1, DPY30, EYA4, PAICS, LMO7, MYO1C, AHNAK, RNPS1, SNRPB, ORM1, UBE2C, SACM1L, HSP90AB1, RPL8, CPQ, STIP1, TMEM40, PCDH1, UBE4B, PTBP1, SLC43A1, SLC25A12, ROCK2, DDX6, RPL12, LPIN1, AKAP10, MYBL1, ALB, CPSF6, ELOC, FSCN1, RBMS2, ATP2B4, PPTC7, H1-5, EZR, DMTF1, PRDX6, ABCC1, HSPG2, SLC25A13, HSPB1, NIBAN2, DENND4B, RSL1D1, HSPE1-MOB4, CLEC16A, CD44, YBX1, MTG2, NAP1L4, TMEM248, ASPH, RARS2, VDAC1, AHCY, GNAQ, AP3B1, RNH1, COL1A1, APEH, PHACTR4, PFDN5, TM9SF3, PCGF6, GDI2, ITGA3, PLAUR, TMEM181, LAMA3, NPLOC4, ALDH9A1, GNB1, KIF1A, GANAB, UNC45A, ACTG1, RTRAF, ENO1, FASN, PSMD1, TNS3, G6PD, DHRS1, ARL1, AFMID, FNBP1, UBE2K, AK2, PTPRD, MSN, RPS5, RPL7A, SRSF4, PRKCB, EEF1A1, HACL2, CTR9, RND1, ATP5PB, BCR, PGK1, USP48, TBC1D10B, KRT17, COL4A1, PDIA4, POC1A, GFPT2, SLTM, PTCD3, NOC2L, HSPA9, P4HB, NPM1, FNTA, RSRC1, MSI2, GPKOW, FUBP1, CCDC57, ITPR1, SMG7, MCM6, DYNC2LI1, TMEM50B, APP, HP1BP3, TUBB3, APRT, EDEM3, DOCK5, B3GALNT2, CDC27, RPA2, RHOJ, SUPT5H, SPTBN2, NDST1, ADA, PGD, KIF13A, UBR4, FRAS1, MCM5, CPT1A, ATP5PO, PRMT1, ZC3H4, RPN2, JUP, QDPR, RNASEH2A, UBA1, A2M, PREB, YWHAE, ANP32A, MALT1, TFRC, AKAP8L, DST, CD99, DMXL2, HK1, PFAS, ACTG2, HNRNPK, SEC13, MCM3, PCMT1, ABL1, RFC4, CTTN, CLASP2, RHOC, PITPNB, LENG8, ACTC1, RPL13A, SKIC8, PRKX, ESYT1, NUDC, RSF1, MAD1L1, KLHDC4, PSMD6, AHCTF1, ALDH2, RBM39, RPN1, RPS8, ADCY3, SCAMP2, HDAC1, NACA, ASCC3, CEP170, HNRNPM, HIBADH, UBA2, TMSB4X, PPM1G, TACC1, HABP4, FBLN1, HNRNPA1, LHFPL2, CPNE3, TMSB10, ANXA5, FLII, HSPH1, FKBP8, ACAT1, TPR, SQLE, AMBRA1, RAB29, CACNA1A, VWF, MRPS27, DOCK7, AKR1A1, ALDOA, MRPL38, CLNS1A, ACLY, TMC7, CCT4, NAP1L1, NCK2, RSPO3, CTNNA2, HIRA, TKT, EIF3G, RAB6A, TBC1D19, PDCD11, BRIP1, SDHA, ATP5F1B, DDX5, LDHB, UTP18, PUF60, TBC1D14, COPB2, FRMD4A, FN1, TPM4, CBX5, IPO7, ARPC1B, STXBP3, NUP155, EIF3A, VCL, CMTR1, HDLBP, NEURL4, CALM3, ATIC, CAVIN1, RCC2, VDAC3, RNPEP, IGF2BP3, EIF4G1, AGFG1, FRY, RBFOX2, IARS1, DCAF1, EIF6, FLNA, HMGCL, SMOC2, PTBP3, TNPO1, PCCB, CFL1, RPL28, NUCLEOLIN, CLPP, COL1A2, AARS1, NUP93, CANX, TRPM7, GPI, ACTN4, ATP5PD, ZNF207, TOP2B, ARFIP2, SLC4A7, SERPINB6, RCL1, KLHL24, CHCHD2, CIRBP, TRIM28, NUP35, PDS5A, TLN1, HSPA4, ABHD12, CEP128, EEF2, PCBP2, RRP12, SND1, ASPM, EPB41L2, CARMIL1, ARFGEF2, YWHAQ, AKR1B1, SPTLC1, FLNC, ATAD3B, H2BC11, RAB7A, ANKRD27, GSTP1, WDR77, CNOT2, ACADM, CD99L2, SMS, CHMP6, RGS12, NUP153, UBQLN1, TRAP1, TACC3, MAP4, PRPF6, AKR7A2, STXBP1, HPRT1, ZNF148, PFKP, NUP205, ALDH18A1, PLEC, SPAG9, ARFGEF1, STRN3, CHD4, RRAGB, NOP56, PI4KA, FNDC3B, GAPDH, CHLSN, EEF1A2, PDLIM5, EIF3D, PKD1, ZCCHC4, ACAA2, MYOF, EIF4B
